Paper: PMC8432170
Source: Rummagene, which extracts columns of genes from supplementary tables. Genes are given as human symbols even where the study used another organism, and not in the table's order.

Column: AJMG-184-578-s001.docx-0-Gene
Caption: (11.1%). All patient demographics including clinical and genetic details are listed in Supplementary Table **S1**  Table S1 Supporting Information  Click here for additional data file
Genes (16): CACNA1A FRMD7 OCA2 MAB21L2 CRYBB2 GPR143 KERA SLC38A8 BCOR ALDH1A3 HSF4 HPS6 PAX6 TGFB1 MYOC KMT2D
